Paper: PMC9714792 (part 1 of 3)
Gene lists read by software from the paper's tables and supplementary files (Rummagene). Names were converted to human gene symbols, whatever the organism studied; row order is not kept.

Column: jciinsight-7-153471-s109.xlsx-LR_Donor-Unnamed_2
Caption: Supplemental table 2
Genes (220): A2M, ADAM10, ADAM15, ADAM17, ADAM28, ADAM9, ADM, AFDN, AGT, ANGPT1, ANGPT2, ANGPTL1, ANGPTL2, ANGPTL4, ANXA1, APOD, APOE, APP, AREG, AZGP1, B2M, BMP2, BMP3, BMP4, BMP6, BST1, BTC, C1QA, C3, C4BPA, C5, CALR, CCL13, CCL14, CCL2, CCL21, CCL23, CCL3, CCL3L1, CCL4, CCL5, CCN1, CCN2, CD14, CD34, CD40LG, CDH1, CFH, CGN, CNTN4, COL14A1, COL18A1, COL1A1, COL1A2, COL3A1, COL4A1, COL4A2, COL5A1, COL5A2, COL6A1, COL6A2, COL6A3, COL8A1, CP, CPAMD8, CSF1, CSF3, CTHRC1, CUBN, CX3CL1, CXCL12, CXCL16, DCN, DKK2, EDIL3, EDN1, EFEMP1, EFEMP2, EFNA1, EFNB1, EFNB2, EREG, F10, F13A1, F8, FBLN1, FBN1, FGF18, FGF2, FGF7, FGG, FLT3LG, FN1, GAS6, GNAI2, GNAS, GPC3, GZMB, HAS2, HBEGF, HEBP1, HGF, HLA-A, HLA-B, HLA-C, HLA-E, HMGB1, HP, HSP90AA1, HSPG2, ICAM1, ICAM2, ICAM3, IFNG, IGF1, IGF2, IGFBP4, IL10, IL16, IL18, IL1B, IL1RN, IL6, INHBA, JAG1, LAMA2, LAMA4, LAMA5, LAMB1, LAMB2, LAMB3, LAMC1, LCN2, LGALS3BP, LIF, LPL, LRPAP1, LTB, LTBP1, LYZ, MDK, MFAP2, MFAP5, MFGE8, MFNG, MMP2, MMP7, NAMPT, NID1, NPNT, NRG1, NTF3, OSM, PDAP1, PDGFA, PDGFC, PGF, PIGF, PKM, PLAT, PLAU, PLTP, PODXL, PROS1, PSAP, PSEN1, PTGS2, PTMA, RARRES2, RGMA, RNASE2, RPS19, RSPO3, S100A8, S100A9, SCGB1A1, SCGB3A1, SCGB3A2, SELPLG, SEMA3C, SEMA3F, SEMA3G, SEMA4A, SEMA4D, SEMA6A, SERPINA1, SERPINE1, SERPINE2, SERPING1, SFRP1, SFTPA1, SFTPA2, SFTPD, SLIT2, SLPI, SORBS1, SPINT1, SPON2, SPP1, TFPI, TGFB1, TGFB3, TGM2, THBS1, THBS2, TIMP1, TIMP2, TIMP3, TNF, TNFSF10, TNFSF12, TNFSF13B, VCAM1, VCAN, VEGFA, VEGFB, VEGFD, VIM, VTN, VWF

Column: jciinsight-7-153471-s109.xlsx-LR_Donor-Unnamed_3
Caption: Supplemental table 2
Genes (189): ABCA1, ACVRL1, ADRB2, APLP2, AQP1, ASGR1, ASGR2, AXL, BCAM, BMPR2, C3AR1, C5AR1, C5AR2, CALCRL, CANX, CATSPER1, CAV1, CCR1, CCR7, CCRL2, CD151, CD247, CD36, CD3D, CD3G, CD4, CD40, CD44, CD46, CD47, CD48, CD63, CD79A, CD81, CD82, CD9, CD93, CFTR, CSF1R, CSF3R, CSPG4, CX3CR1, CXCR4, CXCR6, DDR2, EDNRB, EGFR, ENG, EPHA2, EPHA4, EPHB4, ERBB2, ERBB3, ESAM, F11R, F2R, F3, FGFR1, FGFR2, FLT1, FLT3, FLT4, FPR1, FPR2, FPR3, FZD5, FZD6, GPC1, GPC4, GPIHBP1, HLA-F, HMMR, IFITM1, IFNGR1, IFNGR2, IGF1R, IGF2R, IL10RA, IL10RB, IL18R1, IL18RAP, IL1R1, IL1R2, IL1RAP, IL2RG, IL6R, IL6ST, INSR, ITGA1, ITGA3, ITGA4, ITGA5, ITGA6, ITGA7, ITGA8, ITGAE, ITGAL, ITGAM, ITGAV, ITGAX, ITGB1, ITGB2, ITGB4, ITGB5, ITGB6, ITGB7, KCNJ15, KDR, KLRC1, KLRD1, KLRG1, LDLR, LEPR, LGR6, LIFR, LILRB1, LILRB2, LMBR1L, LRP1, LRP2, LRP6, LTBR, LY96, MARCO, MET, MRC2, NCSTN, NECTIN2, NOTCH1, NOTCH2, NOTCH3, NOTCH4, NRP1, NRP2, NT5E, NTRK1, NTRK2, NTRK3, OCLN, OSMR, PDGFRA, PDGFRB, PGRMC1, PLAUR, PLSCR4, PLXNA2, PLXNB2, PLXND1, PTGDR, PTGIR, PTPRB, PTPRF, PTPRG, PTPRM, PVR, RAMP2, ROBO4, RPSA, SCARF1, SCTR, SDC1, SDC2, SDC4, SELE, SELL, SELP, SIRPA, SLC40A1, SLC45A3, SORL1, SORT1, ST14, TEK, TFRC, TGFBR1, TGFBR2, TGFBR3, THBD, TIE1, TLR1, TLR2, TLR4, TNFRSF10B, TNFRSF12A, TNFRSF13B, TNFRSF13C, TNFRSF1A, TNFRSF1B, VIPR1

Column: jciinsight-7-153471-s109.xlsx-LR_PAH-Unnamed_2
Caption: Supplemental table 2
Genes (207): A2M, ADAM10, ADAM15, ADAM17, ADAM28, ADAM9, ADM, ANGPT1, ANGPT2, ANGPTL1, ANGPTL2, ANGPTL4, ANXA1, APOD, APOE, APP, AREG, ARF1, B2M, BMP4, BMP6, BST1, BTC, C1QA, C3, C4BPA, CALR, CCL14, CCL2, CCL20, CCL23, CCL3, CCL3L1, CCL4, CCL5, CCN1, CCN2, CD14, CD34, CD40LG, CD55, CFH, CNTN4, COL14A1, COL18A1, COL1A1, COL1A2, COL3A1, COL4A1, COL4A2, COL4A4, COL5A1, COL5A2, COL6A1, COL6A2, COL6A3, COL8A1, CP, CSF1, CTHRC1, CXCL12, DCN, DLL1, EBI3, EDIL3, EDN1, EFEMP1, EFEMP2, EFNA1, EFNB2, EREG, F10, F13A1, F8, FBLN1, FBN1, FGF1, FGF2, FGF7, FN1, GAS6, GDF7, GNAI2, GNAS, GPC3, GZMB, HBEGF, HEBP1, HGF, HLA-A, HLA-B, HLA-C, HLA-E, HMGB1, HRAS, HSP90AA1, HSPG2, IBSP, ICAM1, ICAM2, ICAM3, IFNG, IGF1, IL10, IL15, IL16, IL18, IL1B, IL1RN, IL34, IL6, INHBA, INHBB, JAG1, LAMA2, LAMA4, LAMA5, LAMB1, LAMB2, LAMB3, LAMC1, LGALS3BP, LPL, LRPAP1, LTB, LTBP1, LTBP3, MDK, MFAP2, MFAP5, MFGE8, MFNG, MMP2, MYOC, NAMPT, NGF, NID1, NPNT, NRG1, OSM, PDAP1, PDGFA, PDGFB, PDGFC, PDGFD, PGF, PIGF, PKM, PLAT, PLAU, PLTP, PODXL, PROS1, PSAP, PSEN1, PTGS2, PTN, RARRES2, RGMA, RNASE2, RPS19, RSPO3, S100A8, S100A9, SAA1, SCGB1A1, SCGB3A1, SCGB3A2, SELPLG, SEMA3C, SEMA3F, SEMA4A, SEMA4D, SEMA6A, SERPINA1, SERPINE1, SERPINE2, SERPING1, SFRP1, SFTPA1, SFTPA2, SFTPD, SLIT2, SLPI, SORBS1, SOST, SPINT1, SPON2, SPP1, TFPI, TGFB1, TGM2, THBS1, THBS2, TIMP1, TIMP2, TIMP3, TNC, TNF, TNFSF10, TNFSF12, VCAM1, VCAN, VEGFA, VEGFB, VIM, VWF

Column: jciinsight-7-153471-s109.xlsx-LR_PAH-Unnamed_3
Caption: Supplemental table 2
Genes (177): ABCA1, ACVR1, ACVRL1, ADRB2, APLP2, AQP1, ASGR2, AXL, BCAM, BMPR2, C3AR1, C5AR1, C5AR2, CALCRL, CANX, CATSPER1, CAV1, CCR1, CCRL2, CD151, CD1B, CD247, CD36, CD3D, CD3G, CD4, CD40, CD44, CD46, CD47, CD48, CD63, CD72, CD79A, CD81, CD82, CD9, CD93, CMKLR1, COL13A1, CR1, CSF1R, CSPG4, CXCR3, CXCR4, DDR2, EDNRB, EGFR, ENG, EPHA2, EPHA3, EPHA4, EPHB4, ERBB2, ESAM, F2R, F3, FGFR1, FGFR2, FLT1, FPR1, FPR3, FZD6, FZD7, GPC1, GPIHBP1, HLA-F, IFITM1, IFNGR1, IFNGR2, IGF1R, IL10RA, IL18R1, IL1R1, IL1R2, IL1RAP, IL27RA, IL2RA, IL2RB, IL2RG, IL6R, IL6ST, INSR, ITGA1, ITGA11, ITGA2, ITGA3, ITGA4, ITGA5, ITGA6, ITGA7, ITGA8, ITGAM, ITGAV, ITGAX, ITGB1, ITGB2, ITGB4, ITGB5, KDR, KIDINS220, KLRC1, KLRD1, LDLR, LEPR, LIFR, LILRB1, LILRB2, LMBR1L, LRP1, LRP5, LTBR, LY96, MARCO, MERTK, MET, MRC2, NCSTN, NOTCH1, NOTCH2, NOTCH3, NOTCH4, NRP1, NRP2, NT5E, OSMR, PDGFRA, PDGFRB, PGRMC1, PLAUR, PLSCR4, PLXNA2, PLXND1, PTGDR, PTGIR, PTPRB, PTPRF, PTPRG, RAMP2, ROBO4, RPSA, S1PR1, SCARB1, SCARF1, SDC1, SDC2, SDC3, SDC4, SELE, SELL, SELP, SIRPA, SLC40A1, SLC45A3, SORL1, SORT1, ST14, TBXA2R, TEK, TFRC, TGFBR2, TGFBR3, THBD, TIE1, TLR1, TLR2, TLR4, TNFRSF10B, TNFRSF10D, TNFRSF11B, TNFRSF12A, TNFRSF1A, TNFRSF1B, TNFRSF21, TNFRSF25, TSPAN1, UNC5B

Column: jciinsight-7-153471-s112.xlsx-Markers_SMCSubpopulations-Markers_for_cluster_annotation_in_the_smooth_muscle_cell_data_subset
Caption: Supplemental table 5
Genes (738): A2M, A4GALT, ACKR1, ACP5, ACTA2, ACTB, ACTG2, ACTN1, ACTN4, ACVRL1, ADAMTS1, ADAMTS4, ADAMTSL4, ADCY3, ADH1B, ADIRF, AEBP1, AGT, AIF1, AK1, AK6, AKAP12, AKR1B1, AKR1C1, AKR1C3, ALDH1A1, ALDH1B1, AMIGO2, ANGPTL1, ANXA2, ANXA3, ANXA4, AOPEP, APOC1, APOD, APOE, APOLD1, APP, AQP1, AREG, ARHGAP18, ARHGDIB, ARID5B, ARL4D, ARL6IP1, ASPN, ATF3, ATF5, ATOH8, ATP1A2, ATP6V0B, B2M, BACE2, BAG2, BCAM, BCAP31, BCAT1, BGN, BHLHE40, BIRC3, BLVRB, BST2, C11orf96, C12orf75, C1GALT1C1, C1QA, C1QB, C1QC, C1R, C1S, C1orf21, C1orf54, C3, C5AR1, C7, CA2, CALD1, CALU, CARD16, CASQ2, CAV1, CAV2, CCDC102B, CCDC3, CCDC34, CCDC80, CCL18, CCL2, CCL20, CCL4L2, CCL5, CCN1, CCN2, CCN5, CCND1, CD151, CD248, CD34, CD36, CD3D, CD52, CD53, CD55, CD59, CD63, CD68, CD69, CD74, CD81, CD83, CD84, CD9, CDC42EP2, CDC42EP3, CDH13, CDKN1A, CEBPB, CEBPD, CERCAM, CES1, CFAP20, CFB, CFD, CFH, CFI, CFL2, CH25H, CHCHD10, CHN1, CHPF, CHPT1, CKAP4, CKB, CLDN5, CLEC11A, CLIC4, CLU, CNN1, COL14A1, COL15A1, COL18A1, COL1A1, COL1A2, COL3A1, COL4A2, COL5A2, COL6A1, COL6A2, COL6A3, COMMD5, COPZ2, CORO1C, COTL1, COX4I2, COXFA4L2, COXFA4L3, CPE, CPED1, CPM, CREB5, CRELD2, CREM, CRIM1, CRIP1, CRIP2, CRISPLD2, CRYAB, CSDC2, CSF1, CSRP1, CSRP2, CST3, CST7, CSTA, CTSA, CTSB, CTSC, CTSF, CTSH, CTSK, CTSL, CTSS, CTTN, CUX1, CXCL12, CXCL2, CXCL3, CXCL8, CXCR4, CYB5A, CYBA, CYBRD1, CYFIP2, CYP1B1, CYP4B1, CYSTM1, DAAM1, DAB2, DBI, DCN, DDIT4, DES, DHRS3, DKK3, DMPK, DNAJB1, DNAJB4, DNASE2, DPYSL3, DST, DSTN, DUSP23, DUSP6, EBF1, ECE1, ECI2, ECM1, ECRG4, EDNRA, EFEMP1, EFEMP2, EFHD1, EGFL7, EGR1, EHD2, ELN, EMILIN1, EMP1, EMP3, ENAH, ENG, ENTPD1, EPB41L2, EPB41L3, EPHX1, EPS8, ERRFI1, ESAM, ETS2, EVI2A, F10, F2R, F3, FABP4, FABP5, FADS3, FAM114A1, FBLIM1, FBLN1, FBLN2, FBLN5, FBN1, FBP1, FBXO32, FCER1G, FCGR3A, FCGRT, FERMT2, FGF7, FHL1, FHL2, FIBIN, FILIP1, FILIP1L, FKBP10, FKBP11, FLNA, FMO2, FMOD, FN1, FNIP2, FOS, FOXC1, FRY, FRZB, FSTL1, FSTL3, FTH1, FTL, FXYD1, FXYD5, FXYD6, G0S2, GADD45B, GADD45G, GAS6, GASK1B, GATA6, GBP2, GBP4, GCHFR, GEM, GIMAP7, GJA1, GJA4, GLIPR2, GLRX, GLT8D2, GM2A, GMDS, GMFG, GMPR, GNG11, GOLIM4, GPM6B, GPNMB, GPR183, GPR34, GPRC5C, GPSM3, GPX3, GRN, GSN, GSTA4, GSTO1, HACD1, HAPLN3, HBB, HCFC1R1, HEG1, HERPUD1, HES1, HES4, HEXB, HILPDA, HIRIP3, HLA-B, HLA-DMA, HLA-DMB, HLA-DPB1, HLA-DQA1, HLA-DQB1, HLA-DRB5, HNMT, HOPX, HRH2, HSP90AA1, HSPA1A, HSPA1B, HSPA5, HSPB1, HSPB6, HSPB7, HSPB8, HSPH1, HTRA1, ICAM1, ID3, ID4, IER2, IER3, IFI27, IFIT3, IFITM1, IFITM3, IGF1, IGFBP2, IGFBP3, IGFBP4, IGFBP5, IGFBP6, IL13RA1, IL1B, IL1R1, IL32, IL33, IL6, IL6ST, INHBA, INPP4B, INSR, IRAG1, IRAK3, IRF1, IRF7, ISG15, ISLR, ISYNA1, ITGA5, ITGA7, ITGA8, ITGAV, ITGB2, ITM2A, JUN, KCNA5, KCNMA1, KCNMB1, KLF2, KLF4, KLRB1, KRT18, KRT8, LAMB1, LAMB2, LAP3, LAPTM5, LARP6, LBH, LDB3, LDOC1, LEPR, LGALS3, LGALS3BP, LGMN, LIMA1, LIMCH1, LIMS2, LMCD1, LMOD1, LOXL1, LPAR6, LPL, LPP, LRP1, LRRC17, LSP1, LST1, LTBP1, LTBP2, LTBP3, LTBP4, LTC4S, LUM, LXN, LY6E, LY96, MAFB, MAP1A, MAP1B, MAP3K7CL, MAP3K8, MCAM, MDK, MEDAG, MFAP2, MFAP4, MFGE8, MFSD1, MGAT1, MGP, MGST1, MID1IP1, MMP2, MMP23B, MNDA, MRGPRF, MRPL17, MS4A7, MSC, MSRB3, MT-CO1, MT1A, MT1E, MT1F, MT1G, MT1M, MT1X, MT2A, MTUS1, MXRA8, MYC, MYH10, MYH11, MYL9, MYLK, MYO10, NAMPT, NBL1, NCOA7, NCOR2, NDRG1, NDRG2, NES, NET1, NEXN, NFIA, NFIB, NFKBIA, NHERF2, NIBAN1, NID1, NINJ1, NNMT, NOTCH3, NPC2, NPDC1, NPNT, NPR1, NQO1, NR2F2, NR4A1, NRGN, NT5C3A, OAF, OGN, OLFML2B, OSBPL8, OSR1, OTOA, P2RY14, PALLD, PAPSS2, PCDH1, PCOLCE, PCOLCE2, PDCL3, PDE1A, PDE5A, PDGFRA, PDGFRB, PDK4, PDLIM3, PDLIM4, PDLIM7, PECAM1, PFN2, PHGDH, PHLDA1, PHLDA2, PIM1, PIR, PKIG, PLA2G2A, PLA2G5, PLAC9, PLAT, PLAUR, PLBD1, PLD3, PLEKHA4, PLEKHO1, PLIN2, PLN, PLPP1, PLS3, PLSCR1, PLSCR4, PLTP, PLXDC2, PMP22, PNP, PNRC1, PPA1, PPIC, PPP1R12B, PPP1R14A, PPP1R15A, PRCP, PRDX4, PRELP, PRMT9, PROCR, PROS1, PRPS2, PRRX1, PRSS23, PRUNE2, PSAP, PSME2, PTGIS, PTP4A3, PTX3, PYCARD, RAB20, RAB32, RAI14, RAMP1, RAMP2, RARRES1, RARRES2, RASGEF1B, RASL12, RASSF3, RBPMS, RCAN2, RCN1, RCN3, RENBP, RGCC, RGS1, RGS10, RGS16, RGS2, RGS3, RGS5, RHOB, RILPL2, RNASE1, RNASET2, RND3, RNF115, RORA, RRAD, RRAS, RTN1, S100A10, S100A11, S100A13, S100A16, S100A4, S100A6, S100A8, S100A9, S100B, SAT1, SBSPON, SCARB2, SCPEP1, SCRG1, SDC4, SEC14L2, SECISBP2L, SEMA3B, SEPTIN4, SERPINB1, SERPINF1, SERPING1, SERPINH1, SERPINI1, SGCA, SH3BGR, SLC20A1, SLC25A39, SLC25A4, SLC29A1, SLC39A14, SLC40A1, SLMAP, SLPI, SMAGP, SMOC2, SMS, SMTN, SNCA, SNCG, SOCS3, SOD2, SOD3, SORBS1, SORBS2, SOX4, SPARC, SPARCL1, SPEG, SPON2, SPOP, SPSB1, SPTBN1, SPTSSA, SRGN, SRPX, SSR4, STEAP4, STK38L, SVIL, SYNM, SYNPO2, TAGLN, TC2N, TCEAL3, TCEAL4, TCF21, TCF4, TES, TFPI, TFPI2, TGFB1I1, TGFBI, TGM2, THBS1, THBS2, THY1, TIMP1, TIMP2, TIMP3, TINAGL1, TKT, TM4SF1, TMEM100, TMEM120A, TMEM176A, TMEM176B, TMEM204, TMEM255B, TMEM38B, TMEM45A, TMEM47, TMEM70, TMEM98, TMSB10, TMSB4X, TMT1A, TNC, TNFAIP3, TNFAIP6, TNFRSF12A, TNFRSF1A, TNFRSF21, TNFSF10, TNFSF13B, TNS1, TNXB, TPM1, TPM2, TPPP3, TPST1, TSC22D1, TSHZ2, TSPAN15, TSPAN2, TSPAN4, TSPYL2, TTLL7, TUBA1C, TUBB6, TYROBP, UACA, UAP1, UCP2, UGCG, UGDH, USP53, VAMP5, VCAM1, VCAN, VCL, VIM, VWF, WEE1, WFDC1, WLS, XBP1, YAP1, YWHAH, ZFP36, ZNF385A, ZNF703

Column: jciinsight-7-153471-s110.xlsx-Ligands_cellphoneDB_FANTOM-Unnamed_1
Caption: Supplemental table 3
Genes (130): ACKR2, ACKR3, ADGRL1, ADM, ADORA2A, ADRB2, AGT, ANGPT2, ANXA1, APP, AXL, BMP2, BTC, C3, C5, C5AR1, CALCR, CCL2, CCL21, CCL3, CCL3L1, CCL4, CCL5, CCR1, CCR2, CCR3, CD40, CD44, CD46, CD72, CD74, CDH1, CMKLR1, CMKLR2, CSF1, CSF1R, CSF3, CX3CR1, CXCL12, CXCR6, DPP4, EFNA1, EFNB2, EGF, EGFR, EPHA4, EPHB1, EPHB2, EPHB3, EPHB4, EPHB6, EPO, ERBB3, ERBB4, EREG, FFAR2, FGF18, FGF2, FGF7, FGFR1, FGFR4, FLT1, FLT3, FLT4, FPR3, GPR37, GPR37L1, GPR75, GRIN2A, GRIN2B, GRIN2D, HGF, HLA-A, HLA-B, HLA-C, HLA-DPB1, HLA-E, ICAM1, ICAM3, IDE, IGF1, IGF2, IL16, IL1B, IL6, JAG1, LGR4, LGR5, LTBR, MDK, MERTK, MET, NAMPT, NGFR, NOTCH1, NRG1, NRP1, NRP2, NTF3, NTRK1, PDGFA, PDGFRA, PLXNB1, PLXNB2, PODXL, PROS1, RSPO3, SCGB3A1, SELE, SELL, SELP, SEMA4A, SPP1, TEK, TFRC, TGFB1, TGFB3, TIMP1, TNF, TNFRSF10A, TNFRSF10B, TNFRSF10C, TNFRSF11B, TNFRSF13B, TNFRSF13C, TNFRSF17, TNFSF10, TNFSF12, TYRO3, VEGFA

Column: jciinsight-7-153471-s110.xlsx-Ligands_cellphoneDB_FANTOM-Unnamed_2
Caption: Supplemental table 3
Genes (163): ACKR1, ACKR4, ADM, ADRB2, AGTR1, AGTR2, ALK, ANGPT1, APP, AREG, AXL, BTC, C3AR1, C5AR1, C5AR2, CCL13, CCL14, CCL2, CCL23, CCL3, CCL3L1, CCL4, CCL5, CCR1, CCR10, CCR2, CCR3, CCR4, CCR5, CCR7, CCR8, CD209, CD34, CD40LG, CD44, CELSR2, CELSR3, CLEC4M, CNR2, CSF1, CSF3, CSF3R, CX3CL1, CXCL12, CXCL16, CXCR3, CXCR4, DAG1, DPP4, EFNB1, EFNB2, EGFR, EPHA1, EPHA2, EPHA3, EPHA4, EPHA5, EPHA7, EPHA8, EPHB1, EPHB2, EPHB3, EPHB4, ERBB4, FAM3C, FAS, FGF7, FGFR1, FGFR2, FGFR3, FGFR4, FGFRL1, FLT1, FLT3LG, FLT4, FPR1, FPR2, FPR3, GAS6, GPR152, GPRC5D, GRIN2B, GRIN2C, HBEGF, HEBP1, HGF, HRH1, ICOS, IDE, IGF1R, IGF2R, IL13RA2, IL16, ITGAL, JAG1, KDR, KIR2DL1, KIR2DL3, KIR3DL1, KIR3DL2, KLRC1, KLRC2, KLRG1, KLRK1, LGR4, LGR6, LRP1, LSR, LTB, MARCO, MRGPRX2, MS4A4A, NAMPT, NETO2, NOTCH1, NOTCH2, NOTCH3, NOTCH4, NRG1, NTF3, NTRK2, NTRK3, P2RY6, PDGFC, PDGFRA, PGF, PLXND1, PSAP, PTGER4, PTPRS, PTPRZ1, RARRES2, RIPK1, RPS19, RSPO3, SCGB3A1, SELL, SELPLG, SEMA3C, SEMA3F, SEMA4C, SEMA4D, SIRPA, SLC7A1, SMO, SORL1, SPN, TEK, TGFB1, TGFBR3, TNF, TNFRSF10D, TNFRSF12A, TNFRSF1A, TNFRSF1B, TNFRSF25, TNFSF10, TNFSF13B, TSHB, TYRO3, VEGFA, VEGFB, VSIR

Column: jciinsight-7-153471-s110.xlsx-Receptors_cellphoneDB_FANTOM-Unnamed_1
Caption: Supplemental table 3
Genes (160): ADCYAP1, ADRB2, ANGPT2, ANXA1, APP, ASGR2, AXL, BDNF, BMP8B, C3, C5, C5AR1, CCL16, CCL21, CCL3, CCL3L1, CCL3L3, CCL5, CCN6, CCR1, CCR7, CCRL2, CD1D, CD40, CD44, CD46, CD47, CD48, CDH1, CEACAM1, CER1, COPA, CSF1, CSF1R, CSF2, CSF3, CX3CR1, CXCL12, CXCR6, DLK1, DLL1, DLL3, DLL4, EFNA1, EFNA2, EFNA3, EFNA4, EFNA5, EFNB2, EGFR, EPHA2, EPHA4, EPHB4, EPO, ERBB3, EREG, ESAM, FGF1, FGF10, FGF17, FGF18, FGF19, FGF2, FGF3, FGF4, FGF5, FGF6, FGF7, FGFR1, FGFR2, FGFR3, FGFR4, FLT1, FLT3, FLT4, FPR2, FPR3, FZD6, GHRH, GRN, HGF, HLA-E, HLA-F, HLA-G, ICAM1, IGF1, IGF2, IL1B, INHA, INS, JAG1, KDR, LEP, LGALS9, LRP1, LRP6, LTA, LTBR, MDK, MET, NGF, NOTCH1, NOTCH2, NOTCH3, NOTCH4, NRG2, NRP1, NRP2, NTF3, NTF4, NTRK1, PDGFA, PDGFB, PDGFRA, PDGFRB, PLXNB2, PODXL, PROS1, PTGIR, PVR, ROS1, RSPO1, RSPO2, RSPO3, RSPO4, SAA1, SCGB3A1, SCT, SELE, SELL, SELP, SEMA3E, SEMA4A, SIRPA, SPP1, TEK, TFF1, TFRC, TG, TGFB1, TGFB2, TGFB3, TIMP1, TNF, TNFRSF10B, TNFRSF13B, TNFRSF13C, TNFRSF1A, TNFRSF1B, TNFSF12, TNFSF13, TNFSF14, VEGFA, VEGFD, VGF, VIP, WNT1, WNT3A, WNT5A, WNT7A

Column: jciinsight-7-153471-s110.xlsx-Receptors_cellphoneDB_FANTOM-Unnamed_2
Caption: Supplemental table 3
Genes (173): ADIPOQ, ADRB2, AIMP1, ANGPT1, ANGPT4, AREG, ASGR1, AXL, BTC, C3AR1, C5AR1, C5AR2, CAMP, CCL13, CCL14, CCL15, CCL18, CCL19, CCL23, CCL26, CCL7, CCL8, CCR1, CCR7, CD226, CD24, CD244, CD34, CD36, CD40LG, CD44, CD47, CD70, CD83, CD96, CKLF, CNTF, COPA, CSF1, CSF1R, CSF3, CSF3R, CX3CL1, CXCL16, CXCR4, DLK1, DLL3, DLL4, EFNA3, EFNA4, EFNA5, EFNB1, EFNB3, EGF, EGFR, EPGN, EPHA2, EPHA4, EPHB4, ERBB3, ERFE, ESAM, F11R, FASLG, FGF23, FGF3, FGF5, FGF7, FGF8, FGF9, FGFR1, FGFR2, FGFR3, FLT1, FLT3LG, FLT4, FPR1, FPR2, FPR3, FZD5, GAS6, GHRL, GLG1, GPI, GRN, HBEGF, HEBP1, HGF, IGF1R, IGF2R, IL15RA, IL24, IL34, INSL3, INSR, ITGAL, JAG1, JAG2, KDR, KIR3DL1, KIR3DL2, KIR3DS1, KL, KLRC1, KLRG1, LDLR, LEPR, LGR6, LILRB1, LILRB2, LRP1, LTB, LTBR, MARCO, MET, MIF, MRC2, NAMPT, NCAM1, NECTIN1, NECTIN3, NOTCH1, NOTCH2, NOTCH3, NOTCH4, NRG1, NTF3, NTRK1, NTRK2, NTRK3, PDGFC, PDGFD, PDGFRA, PDGFRB, PGF, PLAUR, PLXND1, PTN, PTPRR, RPS19, SCTR, SELE, SELL, SELPLG, SEMA3A, SEMA3C, SEMA3F, SEMA4C, SEMA4D, SEMA4G, SIRPA, SIRPG, SORL1, SORT1, TEK, TGFA, TGFB1, TGFBR3, TIGIT, TNFRSF12A, TNFRSF1A, TNFRSF1B, TNFSF10, TNFSF13, TNFSF13B, TNFSF9, VEGFA, VEGFB, VEGFC, VIPR1, WNT4, WNT5A, XPR1

Column: jciinsight-7-153471-s108.xlsx-top50-Markers_for_clusters_annotation_in_human_PA
Caption: Supplemental table 1
Genes (387): ABCA3, ACOT7, ACP5, ACTA2, ACTG2, ACTN1, ADAMTS9, ADCYAP1, ADH1B, ADIRF, AGER, AGR2, AGR3, AIF1, ANXA3, APOBEC3A, APOC1, APOD, APOE, AQP11, ARHGAP24, ARHGAP29, BANK1, BATF, BIRC3, BIRC5, BMX, BTG1, BTLA, C1QA, C1QB, C1QC, C1R, C1S, C3, C7, CA4, CADPS, CALCRL, CALD1, CAPG, CAV1, CAVIN2, CCDC80, CCL17, CCL18, CCL23, CCL3, CCL3L1, CCL4, CCL4L2, CCN1, CD14, CD160, CD163, CD1B, CD1C, CD1E, CD2, CD300E, CD3D, CD3E, CD3G, CD40LG, CD48, CD52, CD68, CD69, CD74, CD79A, CD83, CD8A, CD8B, CDK15, CFD, CFP, CLDN18, CLDN4, CLDN5, CLEC14A, CLIC3, CLU, CNN1, COL1A2, COL21A1, COL6A2, CP, CPA3, CR2, CRTAC1, CRTAM, CRYBG1, CSRP1, CSRP2, CST7, CTSB, CTSD, CTSG, CTSK, CXCL17, CXCL2, CXCL3, CXCL8, CXCR4, CYTIP, DCN, DERL3, DES, DHCR24, DIPK2B, DKK2, DNAJB1, DNASE1L3, DSTN, DTHD1, ECSCR, EDN1, EGFL7, ELF3, ENG, ETS1, EVL, FAM107A, FAM110D, FAP, FBLN1, FBLN2, FBN1, FCER1A, FCER1G, FCGR2A, FCGR3A, FCN1, FCN3, FCRL6, FGF7, FGFBP2, FGG, FILIP1L, FKBP7, FLNA, FLT3, FNDC1, FOLR1, FOLR2, FSTL1, FTL, FXYD3, GAP43, GCSAML, GJA5, GKN2, GNG7, GNLY, GPR171, GPX3, GRAP2, GSN, GZMH, HAS1, HDC, HHIP, HLA-DMA, HLA-DMB, HLA-DOB, HLA-DPA1, HLA-DPB1, HLA-DQA1, HLA-DQA2, HLA-DQB1, HLA-DRA, HLA-DRB1, HLA-DRB5, HOPX, HPGDS, HSH2D, HSP90AA1, HSPA8, HSPB1, HSPG2, HYAL2, IBSP, ICAM2, ID1, ID4, IFI27, IGF1, IGFBP3, IGFBP4, IGFBP5, IGFBP6, IL1B, IL1R2, IL2RB, IL32, IL34, IL7R, JCHAIN, JUN, KIR2DL4, KIT, KLRB1, KLRC1, KLRF1, KRT14, KRT19, KRT7, KRT81, LAMP3, LDB2, LGMN, LILRA5, LMOD1, LPCAT1, LPP, LTB, LTBP2, LUM, MACIR, MACROD2, MAFB, MAP1B, MCAM, MFAP4, MFAP5, MGST1, MKI67, MMP2, MRC1, MS4A1, MS4A2, MS4A4A, MS4A6A, MS4A7, MSR1, MUC1, MXRA5, MYB, MYH10, MYH11, MYL6, MYL9, MYLK, MZB1, NAPSA, NCOR2, NCR3, NEXN, NGFR, NHERF2, NKG7, NNMT, NT5E, NUPR1, NUSAP1, ORAI2, P2RX1, P2RX5, PALLD, PALMD, PCOLCE, PDGFD, PDGFRL, PDLIM7, PEBP4, PECAM1, PGC, PI16, PIGR, PIK3IP1, PIM2, PKP2, PLA2G1B, PLA2G2A, PLAC8, PLAC9, PLD4, PLEK, PLLP, PLN, PMP22, PPP1R12B, PPP1R14A, PRDM1, PRELP, PRKCB, PTGDR, PTN, PTPRB, PTPRC, RAB27B, RAMP1, RARRES1, RARRES2, RGS11, RGS12, RGS5, RHEX, RHOH, RNASE1, RNASE2, RORA, RPGR, RPS26, RPS27, RPS29, S100A12, S100A14, S100A8, S100A9, S1PR5, SARAF, SCGB3A2, SDR16C5, SEC14L2, SELE, SELENOP, SERPINA11, SERPINF1, SERPING1, SFRP2, SFRP4, SFTA2, SFTPA1, SFTPA2, SFTPB, SFTPD, SGCG, SGK1, SLC18A2, SLC34A2, SLC45A3, SLMAP, SLPI, SMIM11, SMOC1, SMTN, SMYD3, SNCG, SORBS2, SPIB, SPOCK2, SRPX, SRSF7, STAP1, STC1, SUGCT, SYNPO2, TACSTD2, TAGLN, TFPI, THBD, TIGIT, TIMP3, TKT, TM4SF18, TMEM100, TMEM233, TMEM88, TMIGD2, TNC, TNFRSF11B, TNFSF10, TNXB, TOP2A, TPM1, TPM2, TPSAB1, TPSB2, TPSD1, TRPM2, TSC22D3, TSPAN13, TSPAN7, TUBA4A, TXK, TXNIP, TYROBP, UAP1, UBE2C, VSIG4, VWA5A, VWF, WFDC2, WIF1, XCL1, ZFP36
